Gene lists read by software from the paper's tables and supplementary files (Rummagene). Names were converted to human gene symbols, whatever the organism studied; row order is not kept.

Genes (13): BAGE3, BAGE4, BAGE5, DNMT1, LPA, NBPF20, NBPF9, PARP1, PDE4DIP, PGK1, PLXNA4, POLR2J3, USP17L17
Column: 41467_2025_66281_MOESM1_ESM.pdf-0-Unnamed_0

Genes (197): ABI3BP, ACTMAP, ADAMTSL5, ADGRG6, AFMID, AIG1, AKR1A1, ANGPTL4, AP1S2, ARMCX5-GPRASP2, ASPH, ATP5F1C, ATP7B, ATXN2, AURKA, AZI2, BAX, BAZ2A, BBC3, BCL2L11, BFAR, BPHL, BPTF, C3orf18, CACNA1C, CAMLG, CAMSAP1, CCDC125, CCDC149, CCDC7, CCDC80, CCNE1, CD151, CD44, CEP290, CERCAM, CFAP44, CLK4, COA8, COP1, CROCC, CTTN, CXorf38, DCN, DENND2B, DERPC, DGCR2, DPY19L4, DPY30, DRP2, DST, DTNB, E2F6, E2F7, EIF4A2, EPB41L1, EXO5, EXOG, FAT1, FDFT1, FGFR1, FHAD1, FKBP10, FKBP7, FLNA, FN1, GABRE, GK, GOLGA4, GOSR2, GPR161, GRB10, HCN3, HPCAL1, IHO1, IRAK4, ISOC2, KCNG1, KRT8, KRTCAP2, LCTL, LDAH, LOXL4, LPAR1, LRP11, LRP8, LRRC37B, MAP3K6, MCCC1, MELK, MELTF, METTL8, MOK, MRPL18, MRPL43, MRPL52, MSANTD3, MSANTD4, MYL9, MYLK, MYPN, NAT1, NEK10, NME2, NPHP3, NPRL3, NUDT7, PACRGL, PAM, PBRM1, PBX3, PCBP2, PIK3C2A, PLPP5, PNISR, PPP6R3, PPT2, PREB, PREPL, PTK2, PXK, PXN, RABEPK, RABGEF1, RAD51D, RBPMS, RC3H2, RHBDD2, RHBDD3, RNF10, RPGR, RPL7L1, RPS12, RPS16, RPUSD1, RTN2, RUNX2, SAXO6, SDF2, SEC13, SETD4, SH3YL1, SKA2, SLC22A17, SLC27A1, SLC35B3, SLC39A13, SLC68A1, SLMAP, SMG7, SNX19, SNX7, SPATC1L, SSR2, ST7, STAT2, STON1, STRN3, SULF1, SVIL, TACC2, TBL1XR1, TCEA3, TCTN1, TDRD3, TMCC1, TMEM164, TMEM179B, TMEM39B, TOP6BL, TPD52L2, TRDMT1, TRMT2B, TSNAXIP1, TSPAN4, TUSC3, U2SURP, UBE2D3, UBXN11, UNK, USP45, VDR, VPS52, WDR27, WDR53, XPNPEP3, ZC3H13, ZHX2, ZNF135, ZNF202, ZNF283, ZNF561, ZNF568, ZNF655, ZNF7, ZNF839, ZSCAN32
Column: 41467_2025_66281_MOESM4_ESM.xlsx-SE_MATS_JC-GeneID; 41467_2025_66281_MOESM4_ESM.xlsx-SE_MATS_JC-geneSymbol

Genes (91): ACSF2, ANXA2, ARMC9, AURKAIP1, BANP, BCL2L11, CKB, CNN2, COL8A1, CREB3L4, CTIF, CTSB, DMPK, DNAJC7, DNPEP, DPH5, DST, EDA2R, EFEMP2, EIF3I, ENOPH1, ENTR1, EVA1C, EXO5, EXOG, FAHD1, FAM120AOS, FPGS, GAR1, GPR161, GPR68, GRHPR, GSKIP, GTF3C6, HDAC6, HDLBP, HEMK1, HGS, IPMK, ISCU, KATNAL1, KRIT1, KRTCAP2, METTL25B, MRPL43, MSANTD4, NNMT, NOAZFP, OAT, OCIAD1, PDGFRB, PHF11, PIGBOS1, PREB, R3HDM1, RAB29, RCHY1, ROBO3, RPL17, RPL18A, RPS12, RPUSD1, RSPRY1, SAR1A, SEC13, SHMT2, SLC35G1, SLC39A13, SLMAP, SPIN2B, TAF6, TIMMDC1, TMEM256, TMEM70, TNFAIP3, TPM2, TRAK1, TRMT2B, TRPT1, UBAP2L, UQCRB, WIPI2, ZBTB48, ZC3H4, ZNF189, ZNF429, ZNF528, ZNF638, ZNF695, ZNF862, ZSCAN9
Column: 41467_2025_66281_MOESM4_ESM.xlsx-A5SS_MATS_JC-GeneID; 41467_2025_66281_MOESM4_ESM.xlsx-A5SS_MATS_JC-geneSymbol

Genes (74): ADAMTS2, ANKRD10, APBB3, ARFGEF2, ATF3, BABAM1, BOD1L1, BSDC1, CAMTA1, CCDC106, CCND1, CD58, CENPT, CHMP4A, CIART, CNPY3-GNMT, COL6A2, COX7B, CPSF7, DNASE1, DVL1, EPHA5, FAM133B, FAM24B, FAM53C, FKBP10, GMEB2, GYG2, HDHD5, HMGA2, IGFLR1, ITGA7, KARS1, KIAA1755, LMBR1, LMO7, M6PR, MANBAL, MAP4, MARF1, MEF2C, MFGE8, MIGA1, MRC2, MUC1, NINL, NPHP1, ORC3, PAM16, PAXX, PDLIM7, PHF1, RAVER1, REPS1, RHBDD2, RNF213, RNH1, RPL17, RPL27A, RPL5, RPS15, RPS5, SMUG1, SPEG, SULF1, SYNE2, TMBIM1, TNFRSF12A, ZC3H12A, ZNF189, ZNF41, ZNF665, ZNF692, ZRSR2
Column: 41467_2025_66281_MOESM4_ESM.xlsx-A3SS_MATS_JC-GeneID; 41467_2025_66281_MOESM4_ESM.xlsx-A3SS_MATS_JC-geneSymbol

Genes (91): ADAM15, ANAPC11, AP1G1, ASPH, AUH, C2orf42, C3orf18, CALD1, CAMK2D, CCNJL, CD151, CDPF1, CLIP1, COL5A1, COL8A1, CTSB, CTTN, DCBLD2, DISP1, EEF1D, EPB41L1, ERCC1, ERH, FAM135A, FAM193B, FANCD2, FANK1, FAT1, FBXO42, FOSL2, FRMD6, GFOD2, GOLGA3, HAPLN1, HDLBP, HHAT, HLA-A, HMGN1, HNRNPC, ILF3, INIP, ITGB1, KCNG1, KRIT1, LONP1, LPAR1, MAPK10, MCCC1, MICOS10, MOK, NAV3, NEK10, NEK6, NPRL3, OARD1, OGG1, PAM, PAQR6, PBRM1, PDCD10, PHC1, PLAGL1, PLS3, PPIA, PPP6R2, PPP6R3, PTCD2, PXN, RAB5A, RABEP2, RHOJ, RNF115, ROBO3, RPS19, RPS6KC1, SAMD3, SERPINH1, STAC, SYTL4, TMBIM1, TMCO4, TMEM116, TNFAIP3, TTC8, UBAP1, UQCRB, VEPH1, YAF2, ZFX, ZNF544, ZNF655
Column: 41467_2025_66281_MOESM4_ESM.xlsx-MXE_MATS_JC-GeneID; 41467_2025_66281_MOESM4_ESM.xlsx-MXE_MATS_JC-geneSymbol

Genes (55): AMMECR1L, ANKRD10, APOLD1, ARHGAP17, ARMCX6, AZIN2, BLTP2, CEP83, CHIC2, CHKA, CIART, CTNNB1, CUL2, DGKQ, DPP9, EME2, FEZ2, FUBP3, HMGN3, INPPL1, LMO2, MAN2A2, METTL26, MOK, NAGPA, NOC3L, OGG1, ORC3, OXTR, PAN2, PDLIM7, PLCB3, PLXNB3, PPA2, PPP1R13L, PPP1R21, PREB, RAB29, RBBP7, RNF115, RSRP1, SAXO6, SEC22C, SEPTIN2, SHFL, STXBP3, TBC1D22B, TBC1D9B, TMEM107, TMEM214, UGP2, ZNF189, ZNF248, ZNF48, ZNF827
Column: 41467_2025_66281_MOESM4_ESM.xlsx-RI_MATS_JC-GeneID; 41467_2025_66281_MOESM4_ESM.xlsx-RI_MATS_JC-geneSymbol

Genes (318): ABL2, ABRAXAS1, ACSL4, ADAM15, ADAMTSL5, ADGRB2, ADORA1, AFMID, AGK, ALG13, AMMECR1L, ANGPTL4, AOPEP, APC, APTX, ARFRP1, ARHGEF25, ARMCX5-GPRASP2, ARPC4-TTLL3, ASCC2, ATG13, ATP5MJ, BKGD, BLOC1S6, BLTP1, C5orf63, C8orf34, CAP1, CAPRIN2, CCDC91, CCNT1, CD59, CDADC1, CDK5RAP1, CENPS-CORT, CEP20, CEP290, CFAP44, CHCHD7, CHFR, CLCC1, CLDN12, CLHC1, CPAP, CPED1, CREM, CROCC, CST3, CTSA, CYB561D1, DAG1, DAGLB, DAXX, DCAF8, DDR1, DDX42, DGLUCY, DMPK, DNAH1, DNAJC19, DNASE1, DPCD, DPH5, DPP8, DRAM2, EFNA5, EFS, EGR3, EIF4A2, EIF4G3, ELOC, EML1, EMSY, EP400, EPB41, EPSTI1, EXOG, FAAP24, FAM168B, FAT1, FBH1, FBLN2, FBXO41, FKBP10, FKBP1B, FLNA, FN1, FOXN3, GALK2, GALT, GATAD2A, GK, GLIS3, GOLGA6L9, GPAT2, GPCPD1, GRB10, HACD4, HM13, HMCES, HNRNPA1L2, HP1BP3, HPS1, HSD3B7, IAH1, IFI27L1, IFT80, IQCK, KCTD17, KCTD20, KDM4C, KDM8, KIAA1328, KIF13B, KIF21A, KIFC3, KLC1, KLHDC10, KPNA6, LACC1, LARP1B, LARP4, LHFPL2, LOXL3, LOXL4, LPAR1, LRRC20, LRRC37B, LTAP1, LUC7L2, LYRM1, MADD, MAP4, MARCHF7, MATR3, MCMDC2, MEGF6, MET, METTL23, METTL6, MFGE8, MILR1, MKNK1, MNMIP1, MOK, MORN1, MOSPD1, MPP4, MRRF, MTA1, MYCBP2, MYO19, MYO5A, MYSM1, N4BP2L2, NAA35, NAAA, NAV3, NBPF15, NBPF3, NFAT5, NOC3L, NOD1, NPAS1, NQO2, NUDT7, NUP85, OSBP2, OXCT1, P4HA2, PABPC1L, PACRGL, PAM, PARD3, PCBP2, PCCA, PGAP2, PGM3, PGS1, PHETA1, PHYKPL, PLA2G6, PLXNB2, POLM, PPIE, PPM1K, PPP1R12A, PPP1R12B, PPP2R5C, PPP3CB, PPT2, PREPL, PSME3IP1, PTK2, PTPN18, PXN, RAB11FIP3, RAB28, RAB3A, RABEPK, RABGEF1, RAP1GAP2, RARS2, RBBP6, RBMS3, RBPJ, RCC1, REXO2, RGL2, RIMS1, RLIM, RNF212, ROCK2, RPS24, RPUSD1, RUNX1, SAMD3, SAMD4B, SCYL1, SEC11A, SEC16A, SEC31B, SEC61A2, SEPTIN7, SGIP1, SHISA5, SLAMF9, SLC14A1, SLC22A17, SLC25A19, SLC26A11, SLC39A13, SLC67A2, SLC9A5, SMAD9, SMUG1, SNX17, SP110, SP140L, SPARC, SPIDR, ST3GAL5, STAT6, STIL, SUN1, SVIL, TACC2, TBC1D5, TCEAL8, TCEAL9, TCF7L2, TCTN2, TEAD1, TET2, THAP6, TMCC1, TMED3, TMEM119, TMEM138, TMEM147, TMEM14C, TMEM8B, TNC, TP53INP2, TPD52L2, TPM1, TRAPPC2, TRERF1, TRMT11, TRMT2B, TSNAXIP1, TTC3, TTLL3, TUSC3, UAP1L1, UBA5, UBL5, UCKL1, UNKL, USP35, VEZT, VGLL4, VTI1A, WASHC2C, WDR35, WDR44, WIPF2, XIAP, XPNPEP3, XRRA1, YTHDC2, ZBTB25, ZC3H11A, ZCCHC10, ZDHHC24, ZEB1, ZFTA, ZMYM1, ZMYM5, ZNF133, ZNF138, ZNF185, ZNF202, ZNF283, ZNF418, ZNF507, ZNF529, ZNF561, ZNF565, ZNF611, ZNF654, ZNF655, ZNF680, ZNF691, ZNF773, ZNF875, ZSCAN12, ZZZ3
Column: 41467_2025_66281_MOESM5_ESM.xlsx-SE_MATS_JC-GeneID; 41467_2025_66281_MOESM5_ESM.xlsx-SE_MATS_JC-geneSymbol

Genes (117): ACAP1, ACCS, ADAMTS6, ALKBH8, ARHGEF17, B3GALNT1, BIRC6, C17orf75, C20orf96, C2orf42, CAD, CAMK1D, CCDC51, CCDC91, CDK11A, CHLSN, CIART, CIB1, COPS9, CSPP1, CTDSP2, CTNND1, CTPS2, DCAF5, DCTD, DCUN1D4, DEGS1, DHDDS, DMAC1, DNAJC7, DST, EEF1A1, EEF1D, ELN, ELP6, EVA1C, EXOG, FAM168B, FGF1, FLNA, FLRT2, GALK2, GAS6, GDAP1, GRHPR, HAPLN3, HEMK1, HMGN3, HSPD1, INTS14, IRF3, ISCU, ITGA3, ITGB1BP1, JMJD8, KEAP1, KRIT1, L3HYPDH, LCOR, LRRC8A, MAU2, MEN1, METTL8, MICA, MOSPD1, MRPL52, NAA20, NAGK, NIT2, NOP16, NUBP2, OCEL1, PACRGL, PBX4, PDP2, PHETA1, PHKG2, POSTN, PRPF38B, PSME2, R3HDM2, RAB29, RABL2B, RAD51C, RDH13, RPL35A, RPL5, RPLP1, SAP30BP, SAR1A, SDHAF2, SH3YL1, SHMT2, SKA2, SLC17A9, SLC2A11, SMARCA2, SMIM29, SSR4, TEAD2, TPI1, TRNT1, UBA1, UBA7, UCHL3, UQCRB, WASHC2C, XPNPEP1, ZBTB48, ZC3H13, ZFP90, ZNF577, ZNF596, ZNF695, ZNF827, ZSCAN12, ZSWIM7
Column: 41467_2025_66281_MOESM5_ESM.xlsx-A5SS_MATS_JC-GeneID; 41467_2025_66281_MOESM5_ESM.xlsx-A5SS_MATS_JC-geneSymbol

Genes (129): ABCE1, ADAMTSL5, AFMID, AHRR, ANKHD1, ANKRD13D, AREL1, ARFRP1, ARHGEF40, ATF4, AURKB, B9D1, BABAM1, BAZ2A, CBARP, CCDC66, CCDC74A, CCHCR1, CDC45, CENPT, CERCAM, CHMP4A, CIB2, CIRBP, CISD2, COA1, COG3, COL5A1, COL6A2, COX11, DBI, DDX55, DDX59, DEDD, EDA2R, EEF1AKMT2, EIF4G3, ELOC, FBXL18, FBXO42, FLT3LG, FN1, GALT, GOLGA6L9, HEG1, HSF1, IKZF4, IKZF5, KANSL3, KRT8, LAS1L, LIMD2, LMO7, LTBP2, MAGIX, MAN2B2, MAPK7, MARF1, MEF2C, MGAT4B, MICA, MOGS, MRPS22, MSN, MTCL1, MTSS2, MXD4, MYL6, NBPF15, NEMF, NFAT5, NUCB2, ODF2, P2RX5, PAK3, PAM16, PIP5K1A, PKD1, PODNL1, POLM, POLR2H, POLR2I, POLR3G, PTGES, QPCTL, R3HDM2, RAVER1, RIMS1, RNF181, RNF32, ROS1, RPL27A, RPP30, RPS18, SAR1B, SCNM1, SEMA3F, SERPINH1, SFT2D1, SIRT3, SLC25A39, SLC38A9, SLC4A3, SLIRP, SNX5, STAP2, SULF1, SYT14, TBC1D16, TMEM130, TMEM205, TMUB2, TNFAIP3, TNFRSF14, TPT1, TRIM37, TXN2, TXNRD2, VEZT, WHR1, ZC3H13, ZDHHC8, ZNF133, ZNF205, ZNF227, ZNF383, ZNF566, ZNF584, ZNF665
Column: 41467_2025_66281_MOESM5_ESM.xlsx-A3SS_MATS_JC-GeneID; 41467_2025_66281_MOESM5_ESM.xlsx-A3SS_MATS_JC-geneSymbol

Genes (169): ABI3BP, ADAM15, ADAMTSL5, APP, ARHGEF40, ARHGEF6, ARPC4-TTLL3, ARRDC1, ASCC2, ATG13, B4GALT7, BAD, BLOC1S6, BOLA2-SMG1P6, BROX, BTBD10, C1GALT1, C2orf42, CALD1, CAMK2D, CCDC14, CDH13, CDKL3, CEP76, CILK1, CLHC1, COA1, COL5A1, COL6A3, COPZ2, COX7A2, CPQ, CTIF, CUEDC1, DDR1, EEF1D, EIF4G3, ENAH, ENTPD5, EPB41L1, EPHA5, ERCC1, ETV7, FAM193B, FANK1, FHL2, FKBP10, FN1, FZR1, GALK2, GATAD2A, GBA1, GNB1, GNG12, GPR107, GRB10, HAPLN1, HDLBP, HMBOX1, IFI16, INIP, IRAG1, KIFBP, KIFC3, KMT5B, LMO7, MALL, MAP3K7CL, MAPDA, MARCHF7, MATN2, MEF2A, MEGF6, MGME1, MOB1B, MOK, MRPL48, MRTFA, MTIF3, MYL6, MYOF, NAAA, NAV3, NDUFA1, NDUFAF8, NDUFS1, NDUFS6, NPTN, NUBP2, OAS3, OLFML2A, PAM, PAM16, PDGFRB, PDXDC1, PEAK1, PHACTR4, PIP4P2, PLAGL1, PRSS23, PTCD2, PTK2, PUM2, PWWP2A, PXN, QRICH1, RAB5A, RAB5C, RANGAP1, RAPGEF1, RARS2, RDH5, RING1, RNF121, RNF135, RNF185, RPS6KC1, SEC13, SEC31A, SEC61A2, SEMA3C, SERPINH1, SFT2D1, SGIP1, SH3BGRL, SIPA1L1, SLC22A15, SLC22A17, SLC25A43, SLC75A1, SLC9A5, SMUG1, SNX24, ST3GAL2, STING1, STRN4, TBC1D5, TENT2, TGFBI, THRAP3, TIMM23, TMED5, TMX3, TNFAIP3, TNFRSF25, TPD52L2, TPM1, TPM4, TRAK1, TSLIG1, TSPAN14, TWSG1, TXNDC11, TXNRD1, UBA1, UBA7, UBAP1, UBXN11, UQCR11, VCAN, VEPH1, VPS8, WASHC2C, WDR20, ZBTB35, ZNF25, ZNF415, ZNF655, ZNF827
Column: 41467_2025_66281_MOESM5_ESM.xlsx-MXE_MATS_JC-GeneID; 41467_2025_66281_MOESM5_ESM.xlsx-MXE_MATS_JC-geneSymbol

Genes (61): ADCK5, ANAPC2, AZIN2, B9D1, BLTP2, C21orf58, C8orf58, CCN5, CFI, CHD9, CHMP4A, CPSF1, CREBBP, DNAJC9, EHBP1L1, EME2, ERMARD, FUBP3, GPS1, HAPLN3, HDAC10, HERC2, HMGN3, KRT8, LAMA5, LGALS3BP, LIMA1, LMNTD2, LMO2, LSM14B, MAN2A2, MSTO1, NDUFB10, NEIL2, NEURL4, NFKB2, PCNX3, PHAF1, PRRT2, RAB29, RBM25, RGMB, RIPOR1, RNF115, RPL10, SBF1, SCRIB, SCUBE3, TCF19, THOC5, THYN1, TMEM107, TMEM214, TMEM219, TMEM87B, TNFRSF25, VPS18, WBP1, WDR13, YTHDC2, ZNF711
Column: 41467_2025_66281_MOESM5_ESM.xlsx-RI_MATS_JC-GeneID; 41467_2025_66281_MOESM5_ESM.xlsx-RI_MATS_JC-geneSymbol

Genes (355): ABHD18, ABI3BP, ACAN, ACSL4, ADAM15, AFF3, AK9, ANGPTL4, ANKDD1A, ANKMY1, ANKRD28, ANXA2, APC, APOL3, ARHGAP9, ARHGEF25, ARHGEF40, ARMCX5-GPRASP2, ASPH, ATF7-NPFF, ATG4B, ATM, ATP5MC2, B3GALNT1, B4GALNT1, BAALC, BANK1, BBC3, BCL2L11, BIN1, BIVM, BKGD, BMP1, BNC2, BOD1, BOK, BTRC, C8orf34, CACNA1C, CAMTA1, CAPRIN2, CCDC149, CCDC157, CCDC91, CCN4, CCT8, CD44, CD59, CDK20, CDK5RAP2, CDK7, CDPF1, CEP68, CHCHD7, CHMP4A, CHRNE, CIB2, CLHC1, CNOT7, COL1A2, COL8A1, CPSF4L, CREM, CRYZL2P-SEC16B, CSF1R, CSGALNACT1, CTSA, CTSB, CTTN, CYBC1, D2HGDH, DAG1, DAXX, DCAF8, DCN, DCTN3, DDX42, DDX59, DGLUCY, DGUOK, DNAH1, DPAGT1, DPP8, DPY19L3, DRP2, ECSIT, EFS, EIF4A2, ENTR1, EPB41, EPB41L1, EPHB6, EVA1A, FAM114A2, FAM13A, FAM151B, FAM193B, FAM222B, FAM228B, FAM24B, FARS2, FAT1, FBF1, FBXL7, FDFT1, FEZ2, FGFR1, FIP1L1, FKBP10, FKBP1B, FLNA, FN1, FOXN2, FOXN3, FUBP1, FUS, GALT, GAPVD1, GDPGP1, GGT5, GLI1, GLIS3, GOLGA2, GOLGA3, GRK4, HAX1, HM13, HMGN2, HNRNPA1L2, IAH1, IDE, IFI27L1, IFI44, IGF2BP2, IL36R, IMMP1L, INCENP, INIP, IRAK1, IRAK4, ISOC2, IZUMO4, KAT2B, KIAA1191, KLC1, KRIT1, LAMTOR2, LARP1B, LIN7B, LIPE, LMF2, LOX, LOXL3, LOXL4, LPAR1, LUC7L2, LYPLA1, LYRM1, LZTS2, MAGOHB, MAN2C1, MAP2K2, MAP3K7CL, MAPDA, MARCHF7, MAST2, MBD1, MCM3, MEGF6, MET, METRNL, METTL23, METTL6, MILR1, MLLT10, MNMIP1, MOK, MPP4, MRPL18, MRPL55, MTMR11, MYCBP2, MYL12A, MYL6, MYL9, MYO19, MYOF, NAB1, NAE1, NAV2, NBPF15, NDUFAF6, NDUFC1, NEXN, NFAT5, NME7, NMRAL1, NOD1, NOTCH4, NPAS1, NPHP3, NREP, NRXN2, NSRP1, NUP85, NUP98, OS9, P4HB, PAM, PARP10, PARP12, PBRM1, PCBP2, PCLAF, PCSK7, PCYT1A, PDP1, PGLS, PGM3, PIEZO1, PIGB, PLAGL1, PLD3, POC1B, POLR2D, PPCDC, PPM1K, PPT2, PSME3IP1, PSMG2, PTPN4, PUF60, PUS10, PXN, RAB11FIP3, RABGEF1, RBM39, RBM4, RBPMS, RDH5, RFC2, RFWD3, RGL2, RHBDD3, RNF14, RNF19A, ROCK2, RPE, RPL5, RPS24, RSPRY1, RUNX1, RUSC1, SAMD4B, SAXO4, SCUBE3, SDF4, SDR39U1, SEC16A, SEC61A2, SEPTIN2, SERF2, SETD4, SETD9, SF1, SGIP1, SH3YL1, SHMT1, SIRPA, SLC12A8, SLC14A1, SLC24A1, SLC26A11, SLC35A3, SLC35F6, SLC39A14, SLC41A2, SLC9A5, SORBS3, SPARC, SPIN1, SPOCK1, ST7, STX16, STX2, SUMF2, SVIL, TANGO2, TARBP2, TATDN3, TBL1XR1, TCEAL9, TCF7L2, TCTN1, TEAD1, TET1, TET2, TFPI, THBS2, TIMELESS, TMEM18, TMEM45A, TMEM91, TNC, TPCN1, TPD52L2, TPM1, TPM4, TPT1, TRIM16, TRIP11, TRIP12, TRPC1, TTC1, TTC23, TUBD1, TUSC3, TYMP, UBA5, UBE2F, UBE3A, UBL5, UCKL1, UNKL, USP35, VEGFA, WDFY3, WDR53, WNK4, XPNPEP3, XRRA1, ZBTB14, ZBTB21, ZBTB25, ZBTB34, ZDHHC20, ZDHHC24, ZDHHC3, ZFP62, ZMAT5, ZMYM1, ZNF133, ZNF140, ZNF185, ZNF189, ZNF202, ZNF25, ZNF517, ZNF561, ZNF611, ZNF628, ZNF684, ZNF75A, ZNF773, ZNG1E
Column: 41467_2025_66281_MOESM6_ESM.xlsx-SE_MATS_JC-GeneID; 41467_2025_66281_MOESM6_ESM.xlsx-SE_MATS_JC-geneSymbol

Genes (98): AAR2, ADAM9, ADARB1, ADGRG1, AEN, AMN1, ANK1, ANKIB1, ARHGEF12, ARMCX5-GPRASP2, ARMCX6, BIRC6, C20orf96, CCDC7, CCDC91, CDK11A, CHLSN, CLDND1, CNN1, COL12A1, COL27A1, COL6A2, COPS9, CSPP1, CWC15, CYBC1, DLG3, DPH1, DST, EIF3I, EPB41L2, EXO5, EXOSC1, FARP1, FGF1, FOSL2, FOXRED2, GALK2, GART, GAS6, GTF2A2, IRF7, ITGA3, KRIT1, KXD1, KY, LCOR, LRRC8A, MEGF6, NAA35, NAGK, NEIL2, NNT, NRXN3, PARP9, PDP2, PHKA2, PHKG2, PIGV, PRNP, PSME2, RABL2B, RAD52, RANBP6, RBM39, RDH13, RPL13A, RPL17, RPL34, RPRD2, RPS19, SH3YL1, SKA2, SLC2A11, STAT2, STAT6, SURF2, TCAF1, TENT5A, TGIF1, THAP12, TIMMDC1, TMEM218, TMEM69, TPMT, TRA2A, TRIM13, TXNRD2, UBE2D3, UBP1, UQCRB, WDR53, XPNPEP1, YPEL3, ZNF189, ZNF696, ZNF827, ZSCAN2
Column: 41467_2025_66281_MOESM6_ESM.xlsx-A5SS_MATS_JC-GeneID; 41467_2025_66281_MOESM6_ESM.xlsx-A5SS_MATS_JC-geneSymbol

Genes (114): ACBD4, ALS2CL, AP1S2, ARHGEF40, ARSA, ATG16L2, ATP5IF1, ATP5MC2, B9D1, BABAM1, BAZ2A, BRPF3, CCDC106, CCDC180, CCDC66, CCNQ, CENPQ, CENPT, CEP350, CILK1, CIRBP, COA1, COL6A2, CYBC1, DBI, DDIT3, DNAJC4, DRG2, DYNC2H1, EDA2R, EEF1AKMT2, EXO1, FBXL18, FOSL2, GDPD3, GPR137, HDAC10, HMG20B, IFITM3, KRT8, LINS1, LMBR1, LMO7, MAGIX, MAP4, MARF1, MFAP2, MFAP5, MFGE8, MXD4, MYL12A, MYL6, NAGA, NCOA6, NCOR2, NDUFAF6, NEIL1, NEMF, NEURL4, NPHP4, NR2C1, NUP214, NUP43, ODF2, OGFOD2, PARP10, PFDN6, PKD1, PLD3, PLPP4, PXN, RAD54L2, RAVER1, RDH5, RIMS1, RNF126, RNF32, RPL17, RPS18, RPS2, RPS6KA3, SARDH, SCARF2, SDF4, SEMA4C, SIDT2, SLC15A4, SLC25A36, SLC29A1, SLC38A6, SLC4A2, SNRPE, THUMPD2, THY1, TIMM9, TMEM214, TMUB2, TNFAIP3, TRIM37, TSGA10, TTC23, TVP23C, TYMP, UBE2D3, USP35, WHR1, WNK4, ZC4H2, ZDHHC21, ZNF133, ZNF205, ZNF444, ZNF566, ZNF665
Column: 41467_2025_66281_MOESM6_ESM.xlsx-A3SS_MATS_JC-GeneID; 41467_2025_66281_MOESM6_ESM.xlsx-A3SS_MATS_JC-geneSymbol

Genes (179): ABI3BP, ACAN, ACVR1, ADAM15, ADAMTS13, ADGRL2, AKT1, ANKRD30B, ANXA2, ASAP1, ATG13, B3GALNT1, BARD1, BICC1, BIN1, BOLA2-SMG1P6, BPNT1, BRD10, BUD23, C1GALT1, C2orf42, C3orf18, CACNA1C, CAMK2D, CASP10, CELF1, CHD9, COL4A2, COL8A1, COX7A2, CUEDC1, DNAH1, EEF1D, EIF4A2, EIF4G1, EIF4G3, ELOF1, ERGIC1, ETV7, EVA1A, FAM107B, FAM135A, FAM151B, FAM193B, FAM222B, FBXL12, FBXW11, FKBP10, FN1, FOSL2, GAPVD1, GNB1, GNG12, GOLGA3, GON4L, GSN, GUK1, HAPLN1, HAPLN3, HDLBP, HDX, HIBADH, HNRNPC, HPCAL1, HSD3B7, IRAG1, ITGB1, KDM1A, KIF27, KMT5B, LGALS3, LIN7B, LPAR1, MAPDA, MAPK6, MAPKAPK5, MARCHF6, MARCHF7, METTL26, MKRN2, MPST, MRPL22, MRPL48, MTERF4, MTHFD1L, MYL6, MYL9, MYOF, N4BP2L1, NAA10, NAB1, NCBP3, NDUFV3, NFIB, NUP43, OPN3, OSBPL9, PAM, PDLIM7, PHACTR4, PLAGL1, PLEKHA5, PLS3, PMM1, POMT1, POSTN, POU6F1, PPARD, PPP4R2, PSMA5, PXN, RARS2, RBM14, RBM23, RCBTB2, RFFL, RNF115, RNF14, RNF185, RPE, S100A13, SAE1, SAMD4B, SCO2, SCPEP1, SEMA3C, SEMA5A, SEZ6L2, SH2B3, SH3YL1, SHMT2, SLC25A19, SLFN12, SMURF2, SMYD3, SPATS2L, SRP9, SRPK2, SS18, STRN4, SUMO1, SYNJ2, TAF9, TARBP2, TBC1D5, TCEA1, TCF25, TFPI, THBS3, THEMIS2, TMCO4, TMEM91, TMX3, TNFRSF25, TOP3B, TOR1AIP2, TPM1, TRAK1, TSLIG1, TTC8, TVP23C-CDRT4, TXNDC11, UBAP1, UBE2J2, UBE2V2, URGCP, UROS, VEPH1, WDR59, WIPI2, WLS, ZBTB35, ZNF138, ZNF146, ZNF25, ZNF415, ZNF438, ZNF561, ZNF638
Column: 41467_2025_66281_MOESM6_ESM.xlsx-MXE_MATS_JC-GeneID; 41467_2025_66281_MOESM6_ESM.xlsx-MXE_MATS_JC-geneSymbol

Genes (89): ACYP2, ALS2CL, AMZ2, AP1S2, ARHGEF12, ARMCX6, ATP11C, BAK1, C21orf58, CBARP, CCNDBP1, CHD9, CILK1, COASY, CTNNB1, CUL9, DESI1, DUSP23, EDC4, EDRF1, EHBP1L1, EME2, FAM168B, FKBP10, FKRP, FUBP3, GET3, GGA1, GLYCTK, GOLGA6L9, GPR137, HARS2, HDAC10, HMGN3, HS3ST3B1, IRX3, KAT14, KIFC2, KRT8, LGALS3BP, LIMA1, LMO2, LSS, LYPLA1, MANBA, MBOAT2, MED13, MED17, MINDY3, MSRB2, MTRF1, MYEF2, NME2, NSUN5, OXSR1, PAQR6, PARP10, PDE4D, PHPT1, PIEZO1, PNISR, PTTG1, RAB29, RAD17, RANBP6, RBM12B, RBM41, RECQL5, RIPOR1, RPL10, RPL17, RPRD2, RUFY1, SCUBE3, SEC22B, SETD6, SHARPIN, SRSF7, STARD4, TAF9, TMEM214, TMEM219, TMEM98, TNFRSF25, TRA2A, TRIM13, TRMT2A, ZNF692, ZNF879
Column: 41467_2025_66281_MOESM6_ESM.xlsx-RI_MATS_JC-GeneID; 41467_2025_66281_MOESM6_ESM.xlsx-RI_MATS_JC-geneSymbol

Paper: PMC12748648
